Gene lists read by software from the paper's tables and supplementary files (Rummagene). Names were converted to human gene symbols, whatever the organism studied; row order is not kept.

Genes (50): CALM1, DPP4, HSPB1, PLCG1, ABL1, PTPRC, LAMB1, KRT10, KRT13, PXN, IRAK1, CD46, CD24, ALPL, GRM5, GGT1, DNTT, ARF6, CALD1, CDKN2A, LCK, TFF1, SRF, RBL2, CCNE1, HLA-DPB1, E2F2, ICOSLG, CFLAR, CLDN1, MAPK3, AFP, MMP10, CDK4, AIFM1, BCL2L1, DFFA, CXCR6, CUL3, MSN, CDK8, MAP2, PTH1R, FLNA, ENO2, L1CAM, PCNA, FCGR2B, LAMB2, NRG1
Column: 12885_2019_5565_MOESM3_ESM.docx-0-Swissprot_No
Caption: The network of specific proteins of CTB- and AV-EVs from CR patients (n = **3**)  Figure S1 Protein-protein interaction network to specific proteins in EVs from CR patients. Predicted interactions for these proteins (n = 32) were obtained from STRING online database (http://string-db.org). The top five KEGG pathways observed in these proteins were pathways in cancer (red; eight proteins, p = 5.44 × 10− 6), hepatitis B (purple; five proteins, p = 0.0002), pancreatic cancer (green; four proteins, p = 0.0002), prolactin signaling pathway (yellow; four proteins, p = 0.0002) and prostate cancer (lilac; four proteins, p = 0.0004). (DOCX 39 kb)

Paper: PMC6480898
